Paper: PMC3652695
Gene lists read by software from the paper's tables and supplementary files (Rummagene). Names were converted to human gene symbols, whatever the organism studied; row order is not kept.

Column: jcbfm2012204a.nxml--Gene_name
Caption: proteins after OGD (18 hours) are listed by subcellular location in Table 1 and **Table 2**  Proteins Significantly Decreased with OGD (18 hours)VDAC1UQCRC2UQCRC1TOM22BIT1TFRCCSDE1CHCHD2ACADMPLD3LRRC59ATP1A3RPN1RPL38RPS16FAURPS14RPL23RPS23RPS9RPS17RPL35RPL13ANXA2RAB11ACTSBCDK1TMOD1CAP1SMC3VCLSPTBN1DDX5RALYTHOC4DHX15HNRNPC
Genes (37): TFRC, UQCRC1, TMOD1, RPS23, ANXA2, RPS9, RAB11A, PTRH2, DDX5, VDAC1, RPS17, RALY, RPS14, CSDE1, CHCHD2, CAP1, RPS16, RPL35, DHX15, CTSB, SMC3, TOMM22, RPL23, PLD3, LRRC59, FAU, ATP1A3, UQCRC2, RPL38, ALYREF, RPL13, VCL, SPTBN1, CDK1, ACADM, RPN1, HNRNPC
